Gene lists read by software from the paper's tables and supplementary files (Rummagene). Names were converted to human gene symbols, whatever the organism studied; row order is not kept.

Genes (837): FAM20B, WDR11, SF3B3, LZTS2, TRMT6, GOLPH3L, BRF1, SLC25A10, DNA2, WRAP53, DORIP1, SUPT3H, GATAD2A, CIT, ANXA7, CGN, HNRNPK, CCNG2, ERMN, ALDH18A1, ST6GALNAC6, SNUPN, KLHL26, JMJD1C, PIK3CB, PCBP1, SKIL, VPS28, ZNF48, ZSCAN26, PLD2, H6PD, DDX23, KCNC4, ANKRD13B, OSBPL2, PRPS2, TARS2, PARP8, CBX6, YJU2B, ALG8, C2orf68, LRRC8D, BRCC3, MAGEE1, METTL16, AGAP6, AP3S2, UTP15, ZSCAN16, RAP1A, AURKAIP1, ZDHHC13, SIAH1, CNNM3, TMEM70, CCNY, CSNK2A3, GINS4, RGMB, LRRC41, VPS37A, ZC3H11A, DNAJC7, PRPF3, GTF3C6, OLAH, TRMT10C, DAG1, TOE1, OARD1, DARS2, CACUL1, NOP53, CCDC163, TRANK1, CFL1, KDM7A, ST3GAL2, ZFYVE1, MTO1, APLF, TBX19, ERLEC1, MAML2, TARS3, TTI1, PEX16, BCL2L13, RB1CC1, SLC29A3, RP9, PAFAH1B2, RBCK1, MRM3, PHKA2, CACTIN, ZNF207, DMXL2, C1orf216, COQ9, MRPL49, DNMT3A, RGS10, PHF23, NR2C2, CCNE1, TNFRSF8, NUP153, EPS15, KLF16, TRIM47, PNPO, NUDT19, TWF1, EIF1AX, NGRN, TAOK2, AP4E1, ZFYVE27, BRAT1, PPAT, QTRT2, FLYWCH1, DNAJC5, PRDX4, CAMKK1, FAM43A, VEZF1, IFNGR1, MAP1LC3B2, ADSS2, CSNK1G3, SH2D1A, ORMDL1, KLHDC2, DBR1, DDI2, GPD1L, RRP9, WDR25, PRKAB1, PPM1F, ANAPC4, TMEM79, TEX261, FABP5, SNRNP70, MALSU1, NBPF9, SLC25A37, LRRC37B, PSME3, GLUD1, RBMX2, CLCN2, IL27RA, MEX3C, GRK6, CDR2L, PMM2, ZNF548, LTBP2, POLR3A, SNX5, NT5DC1, TMEM177, COMMD5, ZNF714, MLLT1, FBXL20, SUV39H2, PDK1, GRB2, ADAM15, TST, UNC45A, MEAK7, PLD6, AIRIM, ATXN1, UPF1, MEF2A, SLC10A3, PODXL, FEM1A, PTPN11, BRSK1, GNA13, ASB6, USP18, INAFM2, COXFA4L2, SPOUT1, YJEFN3, RPL4, CASP2, TRAPPC12, ECHS1, ODAD4, ZNF574, MTCH1, SPAST, HSPA9, FLAD1, INTS9, POLR2A, MORN4, HNRNPA1L2, ZNF775, ATP6V1G1, CASP9, BAG1, CYRIB, SRRM1, PGLYRP4, TTC9C, RIT1, INAFM1, EPC2, POLA1, LRRC20, IFT54, COX4I1, MAPK1IP1L, IFT20, CNOT6, ZBTB1, ZYG11B, POLR1B, DOP1B, FBXO48, POLR2D, IQCE, LRIG2, CNIH1, COPRS, DNASE1, C11orf98, PA2G4, AMZ1, DIPK1A, GNAZ, MANEA, PRPF38A, CRTC1, TSLIG3A, TOX, LTO1, DCAF7, CD81, URM1, MUS81, PTGES3, RNF13, C4orf33, ELMO2, MGAT5, APH1A, DMTF1, ZBTB21, AZIN1, PCOLCE, TSR3, CEP120, NOL6, PHAX, NUP62, ZNF821, RPS6KA3, MMP14, NUMBL, TOMM22, PMM1, ODF2L, P4HA1, NAT10, BUB3, KCNAB2, RNF8, EDEM2, RBM48, POLE2, GGPS1, ZNF451, HLCS, NOLC1, TERT, NR1D2, NPAT, SCFD2, ITPKA, IKBKB, FAM89B, MRPS28, PGAM1, SCAMP5, AHRR, BAK1, BMS1, TRAPPC6B, COG2, XIAP, ABLIM1, RPS15A, POLR1F, DPP3, TNRC6B, KTI12, ITGB1BP1, ILDR2, ZNF267, SLC25A36, DDX50, ALG5, YIPF6, TXNDC16, BPNT2, GPR107, SELL, SNX11, NCOA7, URB1, SSBP4, AKAP1, NOC2L, PIP4K2C, GARRE1, ZNF576, PSMD2, IFI16, CBX7, PEX10, PPME1, KRTCAP2, EIF1AD, CLN3, LARP4, ANKRD42, ZBTB25, VAMP4, POLR2M, DHX58, HNRNPD, MRI1, GAR1, ANKLE1, NTHL1, HYCC2, TOX4, EPC1, ADIPOR2, YEATS4, AAMP, ATXN7L3, TPGS2, DYNC2LI1, CCNDBP1, DENND4C, SHPK, BRAF, BACH1, TSTD2, ENO3, EDRF1, TSR1, INPP5K, EIF4H, PREP, RNF26, C3orf18, IRAG2, CD48, GTF3C3, GSTCD, DDX19B, HCAR1, PLPBP, KAT14, EIF4EBP2, UCK2, CDKN1B, DHX57, POLR3H, EIF3E, CD3G, PIP5K1C, VPS41, CAPS, ZC3H6, MNAT1, VMA21, TSPAN2, DDX31, CDK2, CHERP, CUL4A, CENPX, MTMR1, NSUN2, ERBIN, TOR4A, QRSL1, NCF2, CCND3, ANAPC7, GPBP1L1, ZCCHC3, LRRC14, EXOSC1, COQ2, MCAT, KDSR, DNMT3B, B3GNT2, ATAD1, TBCEL, PALS1, ANKRD40, USP5, SMG8, CCDC137, CENPK, TEX2, EID1, SLC16A10, NCS1, RNF170, PAFAH1B3, PIK3R4, STX4, CHST7, AGO4, LIX1L, TMEM87A, PIGV, MRPL16, SUPT20H, RPN2, USP47, ZNF674, TSSK3, H3-5, SOBP, LEMD2, ZDHHC7, GART, EFTUD2, GK, ATP7B, RRP1, LIN37, IDH1, MMACHC, HPDL, PLRG1, PGPEP1, MRPS34, ADAM9, STYXL1, CHID1, GPR55, PRPF39, HIF1A, PHF19, GFER, NDUFAF1, FBXO8, TUSC2, NLRC5, SCYL3, PGP, TBL3, ZDHHC3, NAMPT, PLEKHH3, BLM, SPSB3, DOCK11, MBOAT2, MRPL36, COX19, PDXK, MPHOSPH8, MRTO4, PRELID1, CSTF2, CAMKK2, PRKACB, CDCA7, ZNF687, SNRNP25, SKAP1, CNNM4, GALNT6, CAT, TGS1, ZBED5, CCDC59, CHMP1A, PDCD6, SLFN14, RNGTT, KEAP1, MRPL35, RNF6, SMIM29, CAPN2, RNF125, TRIM38, ENTPD6, FAF1, ALG3, RPL13, ZNF84, UBL4A, SPRED1, TELO2, SUPT4H1, ZNF34, CABLES2, AFTPH, CDCA3, NBR1, NCKAP1, STIL, MSANTD3-TMEFF1, GCC1, SATB1, CHURC1-FNTB, SPTSSA, RBM23, MYEOV, COPB1, LSG1, LRIF1, RECQL4, SFMBT1, ZNF189, PLAG1, UQCRFS1, AARS2, DMWD, UPP1, DENND2B, CNOT11, VPS26A, HDGF, EIF3H, APOBEC3B, UBE2L3, MRPL12, U2AF2, NOL9, ITGB7, PDHA1, NFKBIZ, MFAP1, NAA16, WDR3, PRKAR2A, ZNF770, UBFD1, THAP6, RAB8A, TBC1D31, FAM107B, LIF, URGCP, ANGEL1, RFWD3, NSMF, WEE1, TDG, SLC25A1, APEX2, NT5C3A, SEC61A2, PTPDC1, LOC102724428, TCF20, INTS5, DNTTIP2, PRR19, SMAD6, DNAJC13, HECA, CCDC174, MYNN, ZNF446, CBR1, PEX6, LRRC61, PRADC1, KAT2A, AK4, DDX56, PPP5C, CARD8, ARLN, BCL7C, KNTC1, ARPC1A, EIPR1, ADPRM, VMAC, ZNF79, TXNL4B, FLVCR1, PITRM1, SOS2, NECTIN1, NECAP1, IREB2, CCDC85B, CIAPIN1, UBA3, L3MBTL2, KLHL2, NOM1, CEP57, THRAP3, LRRC45, ATG12, BCLAF1P2, RBBP4, MINK1, RAB3A, VASH1, PIH1D1, NBPF12, ZNF581, PGAM5, EARS2, SMC5, CHSY1, ASB1, RRP15, FXR1, PAN3, ZNF383, NOXO1, SCYL2, TRUB2, ZC3H8, DNAAF5, NPC2, TIMM9, CD99L2, LARS1, PSMD11, DYNLL2, TMOD3, ARHGAP10, CEP78, PARP1, SPG11, ERGIC1, TGIF1, BNIP3L, PRMT2IP, CARS1, UTP3, KPNA3, MEN1, UBXN6, GSK3A, NVL, BLCAP, USO1, PRMT7, EID2, TMEM120B, SYS1, RELL2, SDHA, BORA, AKTIP, ZNF766, ZNF558, FBXO45, KLHL18, PCED1A, HSPG2, KHDRBS1, C12orf43, FAM204A, MTRR, ZFYVE21, CHI3L2, CDC42SE1, CPTP, TRAPPC2, CTR9, TMEM33, ZNF875, AFAP1, FRA10AC1, INHBC, TRIM59, RNF113A, UBE2J1, ZNF473, CAMLG, ESS2, PXK, AGTPBP1, INTS1, HMCES, ABT1, SENP7, SAMD8, RCC1L, OFD1, KCTD10, ZNF652, NHERF2, YKT6, LETMD1, MTMR12, MELTF, ZMYND8, RPUSD2, COQ5, RANBP1, DRAM2, WDR12, MTMR6, ATOSA, ELOF1, ZNF266, MCM2, AAK1, MLKL, PPM1G, MKS1, CYB5D2, PHF7, SFXN1, FARP2, ALKBH5, TFEB, ABHD3, LYSMD3, ADI1, METTL13, OSBPL9, MRPL4, ZMYM3, CALM1, AKT2, RSAD1, PTMA, ERO1A, CDK3, PFKFB4, ATP8A2, CCDC28A, METTL4, ST7, N4BP2L2, CC2D1B, RFC1, POLR3C, ZNF699, CDIPT, C9orf78, RTL8C, FN3KRP, TTPAL, DNAJC18, POLR2F, RANBP9, DENND2D, SARM1, AHSA1, RNF115, KIZ, DSCC1, UFD1, BCKDK, LSM6, NMT2, ACO1, HIP1R, PDRG1, NR2F6, SMAD7, DPH2, DDN, FAM222B, ZRSR2, SIRT6, EMC1, FAM241A, KCMF1, CCDC43, FZR1, RBBP5, LTAP1, NCKIPSD, EFHC1, POLL, NOL8, INTS6, DNAJC2, MCM10, COA7, PIGC, DMGDH, FICD, PURB, ABCF2, TCP1, KIAA2013, ASB7, FAM120C, COA3, GABARAP, EPG5, EDC4, NFIL3, TERF2, ZIC2, PCMTD1, MYPOP, EXOSC6, ZNF33B, ANKRD28, RPS6KA4, CANT1, LOC107984936, MRGBP, FAM24B, TUBB, TAF8
Column: oncotarget-11-1141-s004.xlsx-common_genes-Unnamed_2

Paper: PMC7138167
